Paper: PMC11883072
Source: Rummagene, which extracts columns of genes from supplementary tables. Genes are given as human symbols even where the study used another organism, and not in the table's order.

Column: 18_2025_5621_MOESM1_ESM.pdf-1-TRNT1
Genes (19): ADAM9, BBS9, CEP164, CEP250, CEP78, DYNC2H1, EYS, GNPTG, KLHL7, MAK, MAPKAPK3, MT-ATP6, MVK, OPA1, PDSS1, PLK4, PRPF3, TUBB4B, WDR19

Column: 18_2025_5621_MOESM1_ESM.pdf-2-Unnamed_3
Genes (12): ABHD12, ARSG, BBS4, CAPN5, CFH, GNPTG, MERTK, MVK, PDSS1, RDH5, RGS9, TMEM126A
